Paper: PMC9845914
Source: Rummagene, which extracts columns of genes from supplementary tables. Genes are given as human symbols even where the study used another organism, and not in the table's order.

Column: fonc-12-910199.nxml--Gene
Caption: patients (3), while 50 to 75% of patients with germline mutations develop meningiomas (13) (**Table 1**)  Commonly identified germline and somatic mutations in meningiomasNF2SWI/SNFKLF4TRAF7TERTAKT1SMO/SUFUPIK3CACDKN2A/BPOLR2A
Genes (7): TERT PIK3CA POLR2A TRAF7 KLF4 NF2 AKT1
